Gene lists read by software from the paper's tables and supplementary files (Rummagene). Names were converted to human gene symbols, whatever the organism studied; row order is not kept.

Genes (17): B3GAT1, CCR4, CCR6, CCR7, CD19, CD27, CD38, CD4, CD40LG, CD8A, CTLA4, CXCR3, CXCR5, ICOS, IL7R, TIGIT, TNFRSF8
Column: biology-14-00530.nxml-Table_A3-Antibody

Paper: PMC12108741
